Paper: PMC8262246
Gene lists read by software from the paper's tables and supplementary files (Rummagene). Names were converted to human gene symbols, whatever the organism studied; row order is not kept.

Column: pore-27-588532.nxml--Gene
Caption: White/Caucasian cohort, overexpression of hub genes in the Asian cohort predicted poorer survival outcomes (**Table 3**)  Survival for the ten hub genes in the Asian and White/Caucasian HCC cohorts from TCGA in Kaplan-Meier PlotterHR (95%CI)CDK1CCNB1AURKACCNA2KIF11BUB1BTOP2ATPX2HMMRCDC45
Genes (10): BUB1B HMMR CCNB1 CCNA2 KIF11 TPX2 AURKA CDC45 TOP2A CDK1
